Paper: PMC12888464
Source: Rummagene, which extracts columns of genes from supplementary tables. Genes are given as human symbols even where the study used another organism, and not in the table's order.

Column: 13059_2026_3937_MOESM4_ESM.xlsx-VisiumHD-gene
Genes (196): HSPB1, DSTN, CD151, SPP1, CD74, HMGN1, MEIS1, WDR45B, PSME1, INF2, EEF1G, EIF3H, MT-CO3, SNX10, SLC2A1, MSLN, MMP9, TMEM176B, DCN, MT-ND4, TXNDC5, HERPUD1, PFN1, CTSC, CXCL9, MUC1, CD9, EPCAM, COL5A1, YBX1, COL1A2, FN1, ITM2C, PDCD4, VEGFA, CD163, MT-ND1, CCL5, GSTP1, MINK1, CXCL10, GSTK1, NCOR2, C3, COX6C, FABP4, MYOF, MGP, CTHRC1, ANTXR1, CTSL, LTA4H, FBP1, XBP1, SELENOP, TIMP3, MDK, CD53, ATP5PD, KLK8, KLK7, IFI30, MT-ATP6, PUF60, CCDC6, FTL, APP, IFITM3, EVL, C1QB, PSMB1, RASSF4, CSRP1, CAPG, PPDPF, RACK1, WT1, CTSB, TAP1, SFRP2, TNNT1, SPIN1, HSP90AB1, AKR1A1, CCDC47, NDUFB9, CTSZ, S100A13, PARP14, CD47, MT-CYB, CTSH, LY6E, SERPING1, B2M, CHI3L1, PLD3, SPARC, SYNGR2, CSTB, CRABP1, CHCHD2, LUM, TM4SF1, WFDC2, MT-ND4L, MT-ND2, NHP2, CYC1, TSPAN3, IL7R, MS4A6A, KRT8, ERGIC3, GFUS, BCAM, LUC7L3, ANXA5, COL1A1, AGRN, LAPTM4B, LGALS3BP, LITAF, SPI1, SLPI, ALDH2, NLRC5, CFB, MT-ND5, NME2, CRABP2, WIPF1, SEC11C, S100A10, CD4, MT-CO2, TRIM22, BST2, ATOX1, LAMA5, MT-ND6, LYZ, COL3A1, ITM2B, S100A1, YBX3, PGGHG, EFR3A, PTMS, ATP5MC2, PLTP, UCP2, CRIP1, EIF3A, C19orf33, JCHAIN, ERO1A, MIF, SPINT2, USP53, PSMB9, ENY2, ENO1, SPON1, STAT2, ECHS1, EPPK1, MAL2, FLNA, USP9X, H3-3A, STAT1, ADI1, FTH1, SELENOH, CLU, PDK4, CTSS, WARS1, LSP1, MS4A7, SLC11A1, TYMP, SAMHD1, THSD4, YWHAZ, CD44, TGFBI, SOD2, MUC16, CALD1, PRKCI, ACTA2, RNASE1, MT-ND3, NUPR1

Column: 13059_2026_3937_MOESM4_ESM.xlsx-Xenium-gene
Genes (125): MYC, CD2, IL2RA, ERBB2, PLIN4, CCL5, ALDH1A3, MYH11, PCSK2, GPRC5A, INMT, CXCL9, APOLD1, CDK1, CCNB2, TFPI, CLECL1, PDGFRB, MS4A4A, SLAMF1, VSIG4, VWF, ADGRL4, RIDA, ASPN, EHF, TNFRSF9, CD3D, CD8A, SLAMF7, CTLA4, CFB, MYLK, CD27, BANK1, EPCAM, CAVIN1, EDNRB, FKBP11, KRT7, CXCL10, RAPGEF3, CLEC10A, TNFRSF17, SEMA3C, NCOR2, CCR2, TIMP4, MEDAG, PCNA, PRF1, IGF1, ADIPOQ, ANPEP, VWA5A, CRISPLD2, CLEC4E, PLA2G7, S100A1, BCL2L11, RTKN2, FBN1, CYTIP, SNCA, CD3E, MLPH, CD83, CD34, HLA-DQB2, MET, MKI67, PPARG, HAMP, PRDM1, C7, MPEG1, MALL, LYVE1, NPDC1, MMRN2, IL7R, GNG11, GZMA, DERL3, KLRB1, SRPX, SOX17, CD68, UBE2C, DUSP2, SFRP2, SCGB2A1, MEST, CD79A, TOP2A, KLK11, BASP1, TENT5C, DPT, LPL, ADAMTS1, MS4A6A, GZMK, MZB1, CFTR, LAMP3, ACTA2, PPP1R1A, TMEM100, TCIM, CD247, NTN4, COXFA4L3, CFHR3, CD28, MAMDC2, CAV1, MARCO, AQP9, CYP4B1, MRC1, MFAP5, CENPF, ESR1, CNN1
